Paper: PMC7530237
Gene lists read by software from the paper's tables and supplementary files (Rummagene). Names were converted to human gene symbols, whatever the organism studied; row order is not kept.

Column: fonc-10-01787.nxml--Gene_marker
Caption: eight immune-related genes was significantly correlated with most immune markers in various immune cells (**Table 2**)  Correlation between eight immune-related hub-genes and the biomarkers of immune cellsCCL2IL10CD163VSIG4CSF1RFCGR2AFCER2ITGAXCD1CNRP1THBDCCR7ITGAMCD59STAT4TBX21CD4GATA3CXCR4CCR4CCR8FOXP3STAT5BTGFB1
Genes (24): CCL2, CCR4, CCR7, CCR8, CD163, CD1C, CD4, CD59, CSF1R, CXCR4, FCER2, FCGR2A, FOXP3, GATA3, IL10, ITGAM, ITGAX, NRP1, STAT4, STAT5B, TBX21, TGFB1, THBD, VSIG4

Column: Table_3.docx-0-Symbol
Caption: GS and MM. The top 50 hub-genes in the blue module were listed in **Supplementary Table 3**  Top 50 hub genes  Click here for additional data file
Genes (49): APOBEC3G, ARHGAP9, BIRC3, BTN3A1, BTN3A2, CALHM6, CCL5, CD2, CD48, CD53, CD74, CORO1A, CSF2RB, CXCL9, ERAP1, FGD2, FGL2, GIMAP6, GIMAP7, GZMB, HCLS1, HLA-DMB, HLA-DPA1, HLA-E, IKZF1, IL10RA, IL2RB, KDM5B, KRT19, LCK, LCP2, NCOR2, NLRC5, PLAC8, PSMB10, PSMB8, PSMB9, RAC2, SAMHD1, SAMSN1, SELL, SERPINB9, SLA, SRGN, TNFSF13B, TRIM22, UBE2L6, VEGFA, WIPF1
